Gene lists read by software from the paper's tables and supplementary files (Rummagene). Names were converted to human gene symbols, whatever the organism studied; row order is not kept.

Genes (5): LTBP4, SMAD3, SMAD5, TAB3, TGIF1
Column: v1.xml-Table_3-Gene

Paper: PMC8418193
